Paper: PMC7248367
Source: Rummagene, which extracts columns of genes from supplementary tables. Genes are given as human symbols even where the study used another organism, and not in the table's order.

Column: fgene-11-00463.nxml--Gene
Caption: top 20 nodes were screened as hub genes based on the three centrality methods (**Table 2**)  Top 20 nodes of DEGs in PPI network conducted based on 514 DEGs between CRA tissues and normal tissuesMYCIGF1PHLPP2CXCL12CD44GNB4METCSF1RCCL5APOESSTGCGDCNCCR2ADCY9ITGA2GNG2VIPCCND1KLF4
Genes (20): GNG7, GCG, GNB4, IGF1, CCR2, PHLPP2, CD44, CSF1R, NPY, SST, PF4, CCL19, DCN, MYC, CCL5, GNG2, APOE, ADCY9, CXCL12, ITGA2

Column: fgene-11-00463.nxml--Gene_1
Genes (20): MET, PRKCB, ADCY9, PRKAR2B, CD44, PHLPP2, DCN, CACNA1C, APOE, GNB4, IGF1, MYC, CCL5, CCND1, CSF1R, KLRD1, CXCL12, ITGA2, LGR5, GCG

Column: fgene-11-00463.nxml--Gene_2
Genes (20): MET, CCND1, CXCL12, MYC, APOE, GNG2, PHLPP2, CSF1R, CCL5, IGF1, CD44, CCR2, DCN, ADCY9, VIP, SST, ITGA2, KLF4, GNB4, GCG

Column: Table_2.XLSX-Sheet1-Unnamed_2
Caption: including hsa-miR-34a predicted to regulate 9 genes and hsa-miR-96 predicted to regulate 9 genes (**Supplementary Table 2**)  Regulatory networks of the key miRNAs, target genes and transcription factors. miRNAs, microRNAs  Click here for additional data file
Genes (8): PBX3, IRX5, NFIC, SOX10, HDAC2, MAFK, CNOT4, TEAD4
